Gene lists read by software from the paper's tables and supplementary files (Rummagene). Names were converted to human gene symbols, whatever the organism studied; row order is not kept.

Genes (9): CLCN6, SPATA18, EPHA10, OR14C36, MTHFR, TLR10, UTP11, OR2M5, DTHD1
Column: 401_2019_1976_MOESM1_ESM.docx-0-Gene_Symbol
Caption: Supplementary material 1 (DOCX 13914 kb)

Paper: PMC6531610
